Gene lists read by software from the paper's tables and supplementary files (Rummagene). Names were converted to human gene symbols, whatever the organism studied; row order is not kept.

Genes (19): CCL4, EGR1, JUN, CD44, FOSB, TYROBP, MYC, FOS, COL1A2, JUNB, CSF1R, DUSP1, MMP2, LUM, ALB, IL1B, ATF3, FN1, COL1A1
Column: 41598_2022_Article_18273.nxml--Gene
Caption: Cytoscape and built a PPI network with 206 nodes and 880 edges (see Fig. **3**)  List of 19 hub genes which were identified from PPI network based on degree of connectivityFOSJUNFN1ALBIL1BEGR1JUNBCD44MMP2MYCFOSBCOL1A2TYROBPCSF1RCOL1A1CCL4ATF3DUSP1LUM

Paper: PMC9385868
